Gene lists read by software from the paper's tables and supplementary files (Rummagene). Names were converted to human gene symbols, whatever the organism studied; row order is not kept.

Genes (10): AKT1 ESR1 IL6 MAPK1 MAPK14 MAPK3 RELA STAT3 TNF TP53
Column: main.nxml--Name
Caption: core network were listed according to the Degree values and MCODE scores as in **Table 5**  Comprehensive analysis of the four networksNameTP53FOSMYCEGR1TGFB1CEBPBMCL1BCL2L1MMP3AKR1C2

Genes (9): AKT1 ESR1 MAPK1 MAPK14 MAPK3 RELA STAT3 TNF TP53
Column: main.nxml--Core_targets_chemicals
Caption: core network were listed according to the Degree values and MCODE scores as in **Table 5**  Comprehensive analysis of the four networksNameTP53FOSMYCEGR1TGFB1CEBPBMCL1BCL2L1MMP3AKR1C2

Genes (10): AKT1 EP300 JUN MAPK1 MAPK3 PIK3R1 RELA SRC STAT3 TP53
Column: main.nxml--Drug
Caption: core network were listed according to the Degree values and MCODE scores as in **Table 5**  Comprehensive analysis of the four networksNameTP53FOSMYCEGR1TGFB1CEBPBMCL1BCL2L1MMP3AKR1C2

Genes (10): BMP4 EGR1 FOS GPI JUNB MYC PKM PPP2R1A SOX2 TP53
Column: main.nxml--Core_Network
Caption: core network were listed according to the Degree values and MCODE scores as in **Table 5**  Comprehensive analysis of the four networksNameTP53FOSMYCEGR1TGFB1CEBPBMCL1BCL2L1MMP3AKR1C2

Genes (10): CCND1 LCK MAPK1 MYC PPARA PRKCD SMAD3 SRC STAT3 TP53
Column: main.nxml--Unnamed_5
Caption: core network were listed according to the Degree values and MCODE scores as in **Table 5**  Comprehensive analysis of the four networksNameTP53FOSMYCEGR1TGFB1CEBPBMCL1BCL2L1MMP3AKR1C2

Genes (10): CCND1 CXCL2 LIF MCL1 MMP1 MMP9 POMC SOCS3 SRC TIMP1
Column: main.nxml--Unnamed_7
Caption: core network were listed according to the Degree values and MCODE scores as in **Table 5**  Comprehensive analysis of the four networksNameTP53FOSMYCEGR1TGFB1CEBPBMCL1BCL2L1MMP3AKR1C2

Genes (10): AKR1C2 BCL2L1 CEBPB EGR1 FOS MCL1 MMP3 MYC TGFB1 TP53
Column: main.nxml--Unnamed_9
Caption: core network were listed according to the Degree values and MCODE scores as in **Table 5**  Comprehensive analysis of the four networksNameTP53FOSMYCEGR1TGFB1CEBPBMCL1BCL2L1MMP3AKR1C2

Paper: PMC10558807
